Source: Rummagene, which extracts columns of genes from supplementary tables. Genes are given as human symbols even where the study used another organism, and not in the table's order.

Genes (719): A2M, ABCF1, ACAP2, ACLY, ACTA1, ACTB, ACTBL2, ACTG1, ACTN1, ACTN2, ACTN4, ACTR2, ACTR3, AHCTF1, AHNAK, ALB, ALYREF, ANKFY1, ANXA2, APEX1, API5, ARF3, ARF4, ARGLU1, ARHGAP19, ARHGAP22, ARL6IP4, ARPC1B, ARPC3, ARPC4, ASPH, ATAD3B, ATAD5, ATP2A2, ATP5F1A, ATP5F1B, ATP5F1C, ATP5MF, ATP5PO, AURKA, AURKB, AVEN, AZGP1, BANF1, BASP1, BAZ1B, BCKDK, BCLAF1, BUD13, BUD23, BUD31, C1QA, C1R, C3, C4A, CACTIN, CAD, CALD1, CALM2, CAP1, CAPRIN1, CAPZA1, CAPZA2, CAPZB, CAVIN1, CBLN1, CBX1, CBX3, CBX5, CCDC124, CCDC50, CCN1, CCT2, CCT3, CCT4, CCT5, CCT6A, CCT7, CCT8, CD44, CDCA5, CDCA8, CDK1, CDK11A, CDV3, CENPB, CFL1, CGGBP1, CHCHD1, CHD4, CIRBP, CISD3, CKAP2, CKAP2L, CKAP4, CLIP1, CLTC, CNN3, CNP, COPA, COPB1, COPB2, COPG1, COPRS, CORO1C, COXFA4, CP, CPSF4, CPSF6, CPSF7, CSRP1, CSRP2, CTDSPL2, CTNNB1, CTTN, CWC25, CWF19L2, CYCS, DAPK3, DBN1, DCD, DCTN1, DDB1, DDOST, DDX1, DDX17, DDX3X, DDX46, DDX47, DDX5, DECR2, DEK, DENR, DHX15, DHX35, DHX8, DHX9, DKC1, DLGAP5, DNAJA1, DNAJA2, DNAJC10, DNAJC8, DOCK7, DRG1, DSG1, DSP, DTD1, DYNLL2, EDF1, EDIL3, EEF1A1, EEF1B2, EEF1D, EEF2, EHD2, EIF1, EIF1AX, EIF2A, EIF2S1, EIF2S2, EIF2S3, EIF3A, EIF3B, EIF3C, EIF3D, EIF3E, EIF3F, EIF3H, EIF3I, EIF3K, EIF3L, EIF3M, EIF4A1, EIF4B, EIF4G1, EIF4G3, EIF4H, EIF5A, EIF5B, ENO1, ERH, ERLIN1, EWSR1, EXOSC6, FAM32A, FAM50A, FARSA, FASN, FAU, FBL, FEN1, FGF2, FIP1L1, FKBP3, FLG2, FLNA, FLNB, FLNC, FN1, FRG1, FUS, FXR1, G3BP1, G3BP2, GAPDH, GAR1, GAS2L3, GATAD2A, GC, GFPT1, GNA12, GNAI2, GNB4, GNL3L, GPATCH1, GSTO1, GTF2B, GTF2I, GTPBP4, H1-2, H1-4, H2AC20, H2AX, H2AZ2, H2BC18, H2BC21, HACD3, HADHA, HADHB, HDGFL2, HDGFL3, HDX, HMGA1, HMGA2, HMGB1, HMGB2, HMGN1, HMGN2, HNRNPA0, HNRNPA1, HNRNPA2B1, HNRNPA3, HNRNPD, HNRNPDL, HNRNPF, HNRNPH1, HNRNPH2, HNRNPH3, HNRNPK, HNRNPL, HNRNPM, HNRNPR, HNRNPU, HORMAD1, HP1BP3, HPX, HSP90AA1, HSP90AB1, HSP90B1, HSPA1B, HSPA5, HSPA8, HSPB1, HSPD1, IFI16, IGFBP7, IK, ILF2, ILF3, IMPDH2, INCENP, IPO8, IQGAP1, ITGB1, IVNS1ABP, JAK1, KCNH5, KCTD17, KCTD5, KHDRBS1, KIF11, KIF20A, KIF23, KIF5B, KIFC1, KLC1, KMT5A, KPNA2, KPNB1, KRAS, KRT1, KRT10, KRT14, KRT16, KRT17, KRT18, KRT2, KRT25, KRT5, KRT6A, KRT6B, KRT71, KRT77, KRT78, KRT8, KRT9, LACTB, LARP4, LGALS1, LMNA, LMO7, LRP1, LRPPRC, LRRC47, LRRC59, LRRFIP1, LSM14A, LSM4, LUC7L, LUC7L2, LUC7L3, LUZP1, LYAR, MACROH2A1, MANF, MAP1B, MAP3K7, MAP4, MAT2A, MATR3, MCM3, MCM5, MCM7, MCTS1, MED19, MFAP1, MKI67, MOB2, MORF4L1, MORF4L2, MPG, MPRIP, MRPL14, MRPL16, MRPL33, MRPL57, MRPS12, MRRF, MRTO4, MSN, MTDH, MTIF3, MVP, MYCBP, MYH10, MYH9, MYL12B, MYL6, MYL6B, MYO1B, MYO1C, MYO1E, MYO5A, MYO6, MYOF, NACA, NAP1L1, NAT10, NCAPD2, NCAPG, NCAPH, NCOA5, NDUFA10, NDUFS5, NELFE, NEXN, NF2, NOC4L, NOL6, NONO, NOP14, NOP2, NOP56, NPM1, NSRP1, NT5C2, NT5E, NTHL1, NUCLEOLIN, NUDT21, NUMA1, NUMB, NUSAP1, NXF1, OTUD4, PA2G4, PABPC1, PAK4, PARP1, PAWR, PBXIP1, PCBP1, PCBP2, PCLAF, PCNP, PDAP1, PDE1C, PDIA3, PDIA6, PFKFB2, PFKFB3, PFN1, PGAM1, PGAM5, PHC2, PHF6, PHIP, PI4KA, PIMREG, PIN4, PIP5K1A, PKM, PKP2, PLEC, PLK1, PNMA2, PNN, PNO1, POLDIP3, POLR1F, POTEE, PPIA, PPIB, PPIG, PPIL1, PPIL3, PPIL4, PPM1A, PPM1B, PPP1CA, PPP1CC, PPP1R12A, PPP1R18, PPP1R9B, PRC1, PRDX1, PRDX2, PRDX6, PRKDC, PRMT5, PRP4K, PRPF31, PRPF38A, PRPF38B, PRPF40A, PRPF8, PRSS1, PRSS3, PSIP1, PSMA1, PSMA3, PSMA4, PSMA7, PSMB1, PSMB2, PSMB3, PSMB6, PSMC1, PSMC2, PSMC3, PSMD11, PSMD2, PSMD3, PSMD4, PSMD8, PTBP1, PTRH1, PTS, PUF60, RAB34, RAB35, RACGAP1, RAN, RBM10, RBM12B, RBM14, RBM15, RBM25, RBM27, RBM3, RBM39, RBM6, RBMX, RBMX2, RCC1, RCC2, RCN2, RFC1, RFC5, RIOK1, ROCK1, RP9, RPL10A, RPL11, RPL12, RPL13, RPL13A, RPL17, RPL18, RPL22, RPL22L1, RPL23, RPL23A, RPL24, RPL26, RPL27, RPL29, RPL3, RPL31, RPL35, RPL35A, RPL37A, RPL38, RPL4, RPL6, RPL7, RPL7A, RPL8, RPLP2, RPN2, RPS10, RPS11, RPS12, RPS13, RPS14, RPS15, RPS15A, RPS16, RPS17, RPS18, RPS19, RPS2, RPS20, RPS23, RPS24, RPS25, RPS26, RPS27, RPS27L, RPS28, RPS3, RPS3A, RPS4X, RPS5, RPS6, RPS7, RPS8, RPS9, RRAS2, RSF1, RSRC1, RSRC2, RTCB, RTF2, S100A13, S100A16, S100A8, S100A9, SAFB, SAP18, SARNP, SART1, SBDS, SELENOH, SERBP1, SERPINH1, SF3B1, SF3B3, SFPQ, SFRP1, SGO2, SIGLEC12, SLC16A3, SLC25A1, SLC25A11, SLC25A3, SLC25A4, SLC25A5, SLC25A6, SLC2A1, SLU7, SMARCA5, SMC2, SMC3, SMC4, SMNDC1, SMTN, SND1, SNIP1, SNRNP200, SNRNP27, SNRNP70, SNRPB, SNRPD1, SNRPD2, SNRPD3, SNW1, SPECC1, SPECC1L, SPIN1, SPTAN1, SPTBN1, SRP68, SRP72, SRRM1, SRRM2, SRSF10, SRSF11, SRSF2, SRSF3, SRSF4, SRSF5, SRSF7, SSRP1, STK38, STK38L, STMN1, SUB1, SUPT16H, SURF4, SUV39H1, SVIL, SYNE2, SYNJ2, TAB1, TACC3, TAF15, TAF2, TAGLN, TAGLN2, TBL3, TCEA1, TCOF1, TCP1, TECR, TFAM, TGM2, TGM3, THBS1, THRAP3, THYN1, TIPE1, TJP1, TJP2, TKT, TLN1, TMA16, TMOD3, TMPO, TNRC6B, TOMM20, TOMM34, TOP1, TOP2A, TOP2B, TPM1, TPM2, TPM3, TPM4, TPX2, TRA2B, TRIM21, TRIM28, TRIOBP, TRIP12, TRIP6, TRMT112, TSLIG3A, TUBA1A, TUBA4B, TUBB, TUBB3, TUBB4A, TUBB6, TUFM, TXN, TXNDC12, U2AF1, U2AF2, U2SURP, UBA52, UBAP2L, UBE2L3, UBE2S, UBTF, UGDH, UQCRB, UQCRC2, USO1, USP9X, VARS1, VCP, VIM, VRK1, WDR77, XRCC5, XRCC6, YBX1, YLPM1, YWHAQ, YWHAZ, ZC2HC1A, ZC3H15, ZCCHC17, ZMAT2, ZNF277, ZNF593, ZNF706
Column: 41467_2026_69561_MOESM3_ESM.xlsx-Sheet1-Unnamed_0

Paper: PMC12979829
